Paper: PMC11106271 (part 4 of 4)
Source: Rummagene, which extracts columns of genes from supplementary tables. Genes are given as human symbols even where the study used another organism, and not in the table's order.

Column: 41467_2024_48427_MOESM8_ESM.xlsx-Table_RAD18_TULIP2-Unnamed_2
Genes (2412): AAAS, AAR2, AARS1, AASS, ABCB10, ABCB7, ABCB8, ABCD1, ABCD3, ABCE1, ABCF2, ABHD12, ABHD16A, ABHD6, ABLIM3, ABRAXAS1, ABRAXAS2, ACAD9, ACBD5, ACIN1, ACLY, ACO1, ACO2, ACOT8, ACOT9, ACP2, ACSF3, ACSL3, ACSL4, ACSL5, ACTL6A, ACTN1, ACTN4, ACTR1A, ACTR2, ACTR3, ACTR8, ADAM10, ADAM15, ADAM17, ADAM9, ADAR, ADD1, ADD3, ADNP, ADPGK, ADRM1, AFDN, AFF1, AFF3, AFF4, AFG3L2, AGL, AGPAT1, AGPAT3, AGPAT5, AGPS, AGTRAP, AHCTF1, AHNAK, AHNAK2, AIFM2, AIG1, AKAP12, ALCAM, ALDH18A1, ALDH3A2, ALDH3B1, ALDOA, ALG1, ALG5, ALG9, ALYREF, AMBRA1, AMFR, AMIGO2, AMOT, AMOTL1, AMOTL2, AMPD2, ANAPC1, ANAPC4, ANAPC7, ANKFY1, ANKIB1, ANKLE2, ANKRD1, ANKRD13A, ANLN, ANO10, ANTXR1, ANTXR2, ANXA1, ANXA11, ANXA5, ANXA6, AP1B1, AP1M1, AP2A1, AP2A2, AP2B1, AP2M1, AP2S1, AP3B1, AP3D1, AP3M1, AP3S1, APBB2, API5, APLP2, APMAP, APOL2, APP, APPL1, APTX, AQR, ARCN1, ARF4, ARF5, ARF6, ARFGEF1, ARFGEF2, ARG1, ARHGAP22, ARHGAP29, ARHGDIA, ARHGEF12, ARHGEF2, ARHGEF40, ARID1A, ARIH1, ARL1, ARL6IP1, ARL6IP5, ARL6IP6, ARL8A, ARL8B, ARLN, ARMC9, ARMH3, ARPC1B, ARPC2, ARPC3, ARRDC1, ARVCF, ASCC1, ASCC2, ASCC3, ASL, ASNS, ASPH, ASXL2, ATAD1, ATAD2, ATAD3A, ATIC, ATL2, ATL3, ATN1, ATP13A1, ATP1A1, ATP1B1, ATP1B3, ATP2A2, ATP2B1, ATP2B4, ATP2C1, ATP5F1A, ATP5F1B, ATP5F1C, ATP6AP1, ATP6AP2, ATP6V0A1, ATP6V0D1, ATP6V1A, ATP6V1B2, ATP6V1H, ATRIP, ATXN10, ATXN2, ATXN2L, ATXN3, AUP1, AUTS2, AVL9, AXIN1, AXL, AZGP1, B3GAT3, B4GALT1, B4GAT1, BAG2, BAIAP2L1, BAK1, BAP1, BASP1, BAX, BAZ1B, BCAM, BCAP29, BCAP31, BCAT1, BCCIP, BCKDK, BCL10, BCL2L1, BCLAF1, BET1L, BIRC2, BLM, BLMH, BMP2K, BMS1, BNIP1, BNIP3, BNIP3L, BOK, BPNT2, BRAP, BRAT1, BRCC3, BRD4, BRI3BP, BRIX1, BSG, BTAF1, BTF3, BTN2A1, BUB1, BUB3, BUD23, BUD31, BYSL, BZW1, BZW2, C1GALT1C1, C1orf21, C1orf226, C1orf35, C5orf15, C6orf47, CACNA2D1, CACYBP, CAD, CADM1, CALCOCO2, CALD1, CALML5, CAMK2D, CAMK2G, CAMLG, CAMSAP2, CAND1, CANX, CAP1, CAPN1, CAPN2, CAPN5, CAPRIN1, CAPZA1, CAPZB, CARS1, CARS2, CASC3, CASK, CASP14, CAT, CAV1, CAV2, CAVIN1, CAVIN2, CBL, CBLL1, CBX1, CBX3, CBX4, CBX5, CCAR1, CCAR2, CCDC138, CCDC14, CCDC47, CCDC50, CCDC71L, CCDC85C, CCND1, CCNK, CCNL1, CCNT1, CCNT2, CCT2, CCT3, CCT4, CCT5, CCT6A, CCT7, CCT8, CD276, CD2AP, CD44, CD47, CD58, CD81, CD9, CD99, CD99L2, CDC20, CDC25B, CDC27, CDC34, CDC37, CDC42, CDC42BPA, CDC42EP3, CDC50A, CDC5L, CDC73, CDCP1, CDH13, CDH2, CDH6, CDK12, CDK5RAP2, CDK5RAP3, CDK9, CDKAL1, CDKN1A, CDKN2D, CDS2, CDSN, CDYL, CEBPZ, CEMIP2, CENPB, CENPC, CENPF, CENPI, CENPK, CENPN, CENPQ, CEP128, CEP131, CEP152, CEP170, CEP55, CEP57, CEP63, CEP70, CEP78, CEP89, CEPT1, CERK, CERS2, CERS6, CETN2, CFAP36, CFL1, CHAMP1, CHD1, CHD2, CHD4, CHD8, CHERP, CHORDC1, CHP1, CHPT1, CHST3, CHTOP, CIP2A, CIZ1, CKAP2L, CKAP4, CKAP5, CLASP1, CLASP2, CLASRP, CLCC1, CLGN, CLIC1, CLIC4, CLK3, CLK4, CLMP, CLN6, CLPTM1, CLPTM1L, CLTC, CMTM6, CNDP2, CNKSR3, CNN3, CNOT1, CNOT11, CNOT9, CNP, CNTNAP1, CNTROB, COG8, COL13A1, COMT, COPA, COPB1, COPB2, COPE, COPG1, COPS2, COPS3, COPS5, COPS6, COPS7A, COPZ1, CORO1C, COX15, COX4I1, CPD, CPEB4, CPNE3, CPNE8, CPSF2, CPSF3, CPSF6, CPSF7, CPT1A, CREB5, CRIM1, CS, CSDE1, CSE1L, CSNK1A1, CSNK1G3, CSNK2A2, CSPG4, CSTA, CSTF3, CTBP1, CTBP2, CTDNEP1, CTDSPL2, CTNNA1, CTNNA2, CTNNAL1, CTNNB1, CTNNBL1, CTNND1, CTR9, CTSD, CTTNBP2NL, CUEDC1, CUEDC2, CUL1, CUL3, CUL4A, CUL4B, CUTA, CUX1, CWC15, CWC22, CYB561D2, CYB5B, CYB5R3, CYBRD1, CYC1, CYCS, CYFIP1, CYP20A1, CYP27C1, CYP51A1, CYRIB, DAB2, DAD1, DAG1, DARS1, DBN1, DCAF1, DCAF6, DCAF7, DCAF8, DCAKD, DCBLD1, DCBLD2, DCD, DCK, DCPH1, DCPS, DCTN1, DCTN2, DCUN1D1, DDAH2, DDB1, DDI2, DDIT4, DDOST, DDR2, DDRGK1, DDX1, DDX17, DDX21, DDX23, DDX24, DDX39B, DDX41, DDX42, DDX46, DDX5, DDX50, DEGS1, DEK, DENND4C, DERL1, DERL2, DESI1, DGKE, DHCR24, DHCR7, DHRS1, DHRS3, DHRS7, DHTKD1, DHX15, DHX29, DHX30, DHX32, DHX57, DHX9, DIP2B, DIPK1A, DKC1, DLD, DLG1, DLG3, DLG5, DLX6, DMD, DNAJA1, DNAJA2, DNAJB1, DNAJB12, DNAJB14, DNAJB2, DNAJB6, DNAJC1, DNAJC10, DNAJC13, DNAJC16, DNAJC25, DNAJC30, DNAJC5, DNAJC8, DNM1L, DNM2, DNMT1, DOCK10, DOCK11, DOCK5, DOCK7, DPP9, DPY19L1, DPYSL2, DPYSL3, DRG1, DROSHA, DSC1, DSG1, DSG2, DSP, DST, DTNA, DUSP11, DUT, DVL2, DVL3, DYNC1H1, DYNC1I2, DYRK1A, DYSF, EBAG9, EBP, ECD, ECE1, ECI2, ECT2, EEA1, EEF1D, EEF1G, EEF2, EFNB2, EFTUD2, EGFR, EHD1, EHD2, EHD4, EHMT1, EHMT2, EIF1, EIF2A, EIF2B5, EIF2S1, EIF2S2, EIF3A, EIF3B, EIF3D, EIF3E, EIF3F, EIF3G, EIF3H, EIF3I, EIF3K, EIF3L, EIF3M, EIF4A1, EIF4A3, EIF4B, EIF4G1, EIF4G2, EIF5B, EIF6, ELAC2, ELAVL1, ELL2, ELMO2, ELMOD2, ELOA, ELOB, ELOVL1, ELOVL5, ELP3, EMC1, EMC3, EMC4, EMC6, EMC8, EMD, EMG1, ENDOD1, ENO1, ENY2, EPB41L2, EPB41L3, EPB41L5, EPG5, EPHA2, EPHB2, EPHB4, EPHX1, EPM2AIP1, EPN1, EPN2, EPRS1, EPS15, EPS15L1, ERAP1, ERBIN, ERC2, ERCC2, ERCC3, ERCC4, ERCC6, ERGIC1, ERGIC2, ERGIC3, ERH, ERLIN1, ERMP1, ERP44, ESYT1, ESYT2, ETF1, EVA1A, EVI5, EXOC2, EXOC3, EXOC4, EXOC6, EXOC6B, EXOC8, EXOSC10, EXOSC7, EZR, F11R, F3, FABP5, FADS1, FADS2, FAF1, FAF2, FAM111A, FAM111B, FAM120A, FAM120C, FAM171A1, FAM20B, FAM20C, FAM234A, FAM3A, FAM3C, FAM76B, FAM8A1, FANCD2, FANCI, FAP, FAR1, FARP1, FARS2, FARSA, FARSB, FASN, FASTKD2, FASTKD4, FASTKD5, FAU, FBL, FBRS, FBXO11, FBXO38, FCHO2, FDFT1, FDPS, FERMT2, FGFRL1, FHOD1, FIP1L1, FKBP3, FKBP4, FKBP5, FLII, FLNA, FLNB, FLNC, FLOT1, FLOT2, FLYWCH1, FMNL1, FMNL3, FMR1, FN1, FNDC3A, FNDC3B, FOCAD, FOXC2, FOXF2, FOXJ3, FRMD4A, FRMD6, FTSJ3, FUBP1, FUT8, FXR1, FYN, G3BP1, G3BP2, G6PD, GALNT1, GALNT2, GALNT7, GANAB, GAPDH, GAPVD1, GART, GATA6, GBE1, GBF1, GCN1, GDE1, GDI2, GEMIN4, GEMIN5, GEMIN8, GET3, GET4, GFPT1, GHDC, GHITM, GIGYF2, GIPC1, GJA1, GKAP1, GLG1, GLIPR1, GLIPR2, GLMN, GLT8D1, GLYR1, GMPS, GNA11, GNA13, GNAI1, GNAI2, GNAI3, GNAQ, GNAS, GNB2, GNG12, GNPAT, GOLGA5, GOLGA7, GOLGB1, GOLIM4, GOLM2, GOLT1B, GOSR1, GOSR2, GOT1, GOT2, GPAA1, GPAT4, GPATCH8, GPI, GPR180, GPS1, GPX8, GRAMD1A, GRN, GSPT1, GSTP1, GTF2A1, GTF2H4, GTF2I, GTF3C3, GTF3C4, GTPBP4, H1-2, H1-4, H1-5, H2AC21, H2AC6, H2AX, H2BC17, H3-7, H4C1, HACD1, HACD2, HACD3, HACL2, HADHA, HAGH, HAT1, HCFC1, HDAC1, HDAC2, HDAC6, HDGFL2, HDLBP, HEATR1, HEATR3, HECTD1, HELLS, HERC2, HERC4, HERPUD1, HERPUD2, HGS, HIF1A, HINT1, HIP1, HIP1R, HK1, HK2, HLA-A, HLA-B, HLA-C, HLA-E, HLTF, HM13, HMGB1, HMGN1, HMGN2, HMOX1, HMOX2, HNRNPA0, HNRNPA3, HNRNPAB, HNRNPC, HNRNPD, HNRNPDL, HNRNPF, HNRNPH1, HNRNPH3, HNRNPK, HNRNPL, HNRNPM, HNRNPR, HNRNPU, HNRNPUL1, HP1BP3, HRAS, HRCT1, HSD17B11, HSD17B12, HSD17B4, HSDL1, HSP90AA1, HSP90AB1, HSP90B1, HSPA4, HSPA5, HSPA8, HSPA9, HSPB1, HSPD1, HSPH1, HUWE1, HYCC1, HYOU1, IARS1, IARS2, ICMT, IDE, IDH2, IFIT5, IGF2BP2, IGF2BP3, IGF2R, IGSF8, IK, IKBKG, IL6ST, ILF2, ILF3, ILK, IMMT, IMPDH2, INF2, ING1, INTS1, INTS2, INTS3, INTS5, INTS8, IPO11, IPO4, IPO5, IPO7, IPO8, IPO9, IQGAP1, IQGAP3, IQSEC1, IQSEC2, IRS1, ISG15, IST1, ITCH, ITFG1, ITGA2, ITGA3, ITGA5, ITGA6, ITGA7, ITGAV, ITGB1, ITGB5, ITGB8, ITM2B, ITPR1, ITPR3, ITPRID2, ITPRIP, IVD, JAGN1, JAK1, JMJD1C, JOSD1, JUP, KANK2, KARS1, KCTD10, KDM1A, KDSR, KHDRBS1, KHNYN, KHSRP, KIAA1549, KIAA1549L, KIF14, KIF20A, KIF20B, KIF23, KIF2C, KIF5B, KIFAP3, KIFBP, KIRREL1, KNTC1, KPNA1, KPNA2, KPNA3, KPNB1, KPRP, KRT18, KRT19, KTN1, LAMB1, LAMB2, LAMC1, LAMP1, LAMP2, LAMTOR1, LANCL1, LARP1, LARP4, LARS1, LAS1L, LASP1, LBR, LCLAT1, LDHA, LDHB, LDLR, LEMD2, LEMD3, LEO1, LETM1, LETMD1, LGALS1, LGALS7, LGALS8, LIMD1, LLGL1, LMAN1, LMAN2, LMAN2L, LMF2, LMNA, LMNB1, LMNB2, LMO7, LNPEP, LONP1, LOX, LOXL2, LPCAT1, LPCAT2, LPCAT4, LPGAT1, LPL, LRBA, LRCH1, LRCH4, LRP1, LRP10, LRP12, LRPAP1, LRPPRC, LRRC41, LRRC59, LRSAM1, LRWD1, LSM14A, LSS, LTA4H, LTF, LUC7L2, LUC7L3, LYN, LYZ, LZTS2, M6PR, MACF1, MACO1, MACROH2A1, MAD2L1, MAGED1, MAGED2, MAGI1, MAGT1, MAN1A2, MAN1B1, MAN2A1, MANBAL, MAP1B, MAP4, MAP4K4, MARCHF5, MARCKS, MARCKSL1, MARK3, MARVELD1, MAT2A, MATR3, MAVS, MBD1, MBLAC2, MBOAT7, MCAM, MCAT, MCL1, MCM2, MCM3, MCM4, MCM5, MCM6, MCM7, MCMBP, MCU, MCUB, MDH2, MEAK7, MECP2, MED16, MED23, MED24, MEPCE, MET, METAP1D, MFF, MFN1, MFN2, MGAT1, MGAT2, MGAT4B, MGLL, MGRN1, MGST1, MGST2, MIA2, MIA3, MIB1, MICAL2, MICU1, MIDEAS, MINDY2, MINDY3, MIS12, MIS18BP1, MKI67, MKLN1, MLEC, MLLT1, MLLT11, MLLT3, MLPH, MME, MMP14, MMS19, MNT, MOGS, MORC3, MORF4L1, MORF4L2, MOSPD1, MOSPD2, MOV10, MPDU1, MPHOSPH10, MPRIP, MPZL1, MRC2, MRPS27, MRS2, MSANTD4, MSH2, MSH6, MSN, MT-CO2, MTA1, MTA2, MTCH1, MTCH2, MTCL1, MTDH, MTHFD1, MTMR1, MTMR14, MTMR2, MTNAP1, MTOR, MTPAP, MTREX, MTURN, MTX1, MVP, MXRA8, MYADM, MYBBP1A, MYH10, MYH9, MYL6, MYL9, MYLK, MYO18A, MYO1B, MYO1C, MYO6, MYOF, NAA15, NAA25, NAA35, NAA50, NACA, NAP1L1, NAP1L4, NAPA, NAPEPLD, NARS1, NASP, NAT10, NAT14, NBR1, NCAPD2, NCAPD3, NCAPG, NCAPG2, NCBP1, NCDN, NCEH1, NCKAP1, NCKIPSD, NCLN, NCOA4, NCOR2, NCSTN, NDC1, NDC80, NDUFA9, NDUFB11, NDUFB3, NDUFB5, NDUFB8, NDUFS2, NECTIN2, NECTIN3, NEDD4, NEDD4L, NELFB, NEURL4, NEXN, NF2, NFE2L1, NFIX, NFKB2, NFXL1, NGLY1, NHERF2, NIBAN2, NIN, NIPA1, NISCH, NKAP, NKTR, NLK, NNT, NOAZFP, NOC2L, NOC3L, NOC4L, NOL11, NOL6, NOLC1, NOM1, NONO, NOP14, NOP2, NOP56, NOP58, NOP9, NOS1AP, NOTCH2, NPC1, NPEPPS, NPLOC4, NPM1, NQO1, NR3C1, NR4A3, NRDC, NRM, NRP1, NSD2, NSDHL, NSFL1C, NSMCE1, NT5C2, NT5DC2, NT5E, NUB1, NUCLEOLIN, NUDT19, NUDT21, NUFIP2, NUMA1, NUMB, NUP107, NUP133, NUP153, NUP155, NUP160, NUP188, NUP205, NUP35, NUP37, NUP43, NUP50, NUP54, NUP58, NUP62, NUP85, NUP88, NUP93, NUP98, OAT, OBSL1, OCLN, OCRL, ODF2, ODR4, OGA, OGDH, OGT, OLA1, OPA1, OPTN, ORC2, ORC3, ORC5, ORMDL1, OS9, OSBP, OSBPL3, OSBPL8, OTUB1, OTUD5, OXA1L, P4HA1, P4HB, P4HTM, PA2G4, PABPC1, PABPC4, PABPN1, PAF1, PAFAH1B1, PAFAH1B3, PAICS, PAK2, PALM2AKAP2, PALS1, PAPSS2, PARL, PARP1, PARP16, PARP4, PARVA, PBXIP1, PCBP1, PCBP2, PCDHGA11, PCDHGC3, PCID2, PCLAF, PCM1, PCNA, PCNT, PCYOX1, PDAP1, PDCD11, PDCD6IP, PDE12, PDGFRB, PDIA3, PDIA4, PDIA6, PDLIM5, PDLIM7, PDS5A, PDS5B, PDZD8, PEG10, PELP1, PES1, PEX11B, PEX13, PEX14, PEX3, PFKP, PFN1, PGAM1, PGD, PGK1, PGM3, PGRMC1, PGRMC2, PHB1, PHB2, PHF3, PHF6, PHGDH, PHIP, PHKA2, PHKB, PHLDA1, PI4K2A, PICALM, PIGG, PIGK, PIGO, PIGS, PIK3R4, PIP, PIP5K1A, PIP5K1C, PITHD1, PITPNB, PITRM1, PJA2, PKD2, PKM, PKMYT1, PKN2, PKN3, PKP2, PKP4, PLAAT3, PLD1, PLD3, PLEC, PLEKHA5, PLEKHO1, PLGRKT, PLIN3, PLK1, PLK2, PLOD1, PLOD2, PLOD3, PLRG1, PLS3, PLXNB2, PML, PNMA1, PNMA2, PNN, PNPLA6, PODXL, POGZ, POLI, POLR1A, POLR1B, POLR1D, POLR2A, POLR2B, POLR2L, POLR3D, POM121C, POR, PPFIBP1, PPHLN1, PPIA, PPIB, PPIG, PPIL4, PPM1G, PPP1CA, PPP1CB, PPP1CC, PPP1R10, PPP2R1A, PPP2R1B, PPP2R5C, PPP2R5D, PPP2R5E, PPP3CA, PPP3CB, PPP4C, PPP4R3A, PPP4R3B, PPP5C, PPP6R3, PRAF2, PRC1, PRCP, PRDX1, PRDX2, PRDX3, PREB, PRKAR1A, PRKCA, PRKCD, PRKCSH, PRKDC, PRMT1, PRMT5, PROCR, PRP4K, PRPF19, PRPF31, PRPF38A, PRPF38B, PRPF40A, PRPF6, PRPF8, PRR11, PRR14L, PRRC2C, PRXL2A, PSAP, PSAT1, PSIP1, PSMA1, PSMA2, PSMA3, PSMA5, PSMA6, PSMA7, PSMB1, PSMB2, PSMB3, PSMB5, PSMC1, PSMC2, PSMC3, PSMC4, PSMC5, PSMC6, PSMD1, PSMD11, PSMD13, PSMD14, PSMD2, PSMD3, PSMD4, PSMD6, PSMD7, PSMD8, PSME1, PSME2, PSME3, PSPC1, PTBP1, PTCD2, PTDSS1, PTDSS2, PTGFRN, PTK7, PTMA, PTOV1, PTPN1, PTPN12, PTPN14, PTPN23, PTPRE, PTPRF, PTPRK, PTRH2, PTTG1IP, PUF60, PUM1, PVR, PWP1, PWP2, PXMP2, PYGB, QSOX1, QSOX2, RAB10, RAB13, RAB14, RAB18, RAB1A, RAB1B, RAB21, RAB22A, RAB27A, RAB27B, RAB2A, RAB31, RAB32, RAB34, RAB35, RAB3B, RAB3GAP2, RAB5A, RAB5B, RAB5C, RAB5IF, RAB6A, RAB7A, RAB8A, RAB8B, RAB9A, RABAC1, RABGAP1, RABGEF1, RABGGTB, RACGAP1, RACK1, RAD18, RAD21, RAD23A, RAD23B, RAD50, RAE1, RAI14, RALA, RALB, RALBP1, RALY, RAN, RANBP2, RANBP6, RANGAP1, RAP1B, RAP2B, RAP2C, RARS1, RASA3, RB1, RBBP4, RBBP6, RBBP7, RBCK1, RBM12B, RBM14, RBM15B, RBM25, RBM26, RBM27, RBM33, RBM39, RBM7, RBMX, RBMXL3, RCC1, RCOR1, RDH11, RDX, RECQL, REEP3, REEP4, REEP5, RELCH, RELL1, REPS1, RER1, RERE, RETREG3, RETSAT, RFC1, RFC2, RFC5, RFT1, RFTN1, RFX1, RHBDD3, RHEB, RHOA, RHOB, RHOBTB3, RHOC, RHOG, RHOT2, RIC8A, RICTOR, RIF1, RINT1, RIPK1, RLF, RLIM, RMND1, RMP64, RNF111, RNF114, RNF168, RNF185, RNF187, RNF19A, RNF19B, RNF216, RNF31, RNF5, RNPS1, RO60, ROBO1, ROR1, RP2, RPA1, RPA2, RPAP1, RPL10, RPL10A, RPL11, RPL12, RPL13, RPL14, RPL15, RPL18, RPL18A, RPL19, RPL21, RPL22, RPL23, RPL23A, RPL24, RPL27, RPL27A, RPL28, RPL29, RPL3, RPL30, RPL32, RPL34, RPL35, RPL36, RPL38, RPL4, RPL5, RPL6, RPL7, RPL7A, RPL8, RPL9, RPLP1, RPLP2, RPN1, RPN2, RPS11, RPS12, RPS13, RPS14, RPS15, RPS15A, RPS16, RPS17, RPS18, RPS19, RPS2, RPS20, RPS21, RPS23, RPS24, RPS25, RPS27, RPS3, RPS3A, RPS4X, RPS5, RPS6, RPS7, RPS8, RPS9, RPSA, RPTOR, RRAS, RRAS2, RRBP1, RRM1, RRN3, RRP1, RRP12, RRP1B, RSBN1, RSF1, RSL1D1, RTCB, RTN3, RTN4, RTRAF, RUBCN, RUSF1, RUVBL1, S100A10, S100A11, S100A13, S100A6, S100A7, S100A8, S100A9, SACM1L, SAE1, SAFB, SAFB2, SAP18, SAR1A, SARAF, SARNP, SART1, SART3, SCAF1, SCAF4, SCAMP1, SCAMP2, SCAMP3, SCAMP4, SCAP, SCARB1, SCARB2, SCCPDH, SCD, SCD5, SCFD2, SCP2, SCRN1, SDAD1, SDCBP, SDCCAG8, SDF2, SDF2L1, SEC11A, SEC14L1, SEC16A, SEC22A, SEC22B, SEC23A, SEC23IP, SEC24C, SEC31A, SEC61B, SEC61G, SEC62, SEC63, SEH1L, SEL1L, SELENOI, SELENOS, SEMA7A, SENP1, SEPTIN11, SEPTIN7, SEPTIN9, SERBP1, SERPINB2, SERPINB3, SERPINH1, SETDB1, SF1, SF3A1, SF3A2, SF3A3, SF3B1, SF3B2, SF3B3, SF3B4, SFPQ, SFT2D3, SFXN1, SFXN3, SGPL1, SGPP1, SGTA, SH3BGRL3, SH3BP4, SH3D19, SHARPIN, SHCBP1, SHMT2, SIN3A, SIN3B, SIRPA, SIRT1, SKIL, SKP1, SLC12A2, SLC12A4, SLC16A1, SLC16A3, SLC1A5, SLC25A1, SLC25A10, SLC25A11, SLC25A12, SLC25A13, SLC25A16, SLC25A24, SLC25A3, SLC25A4, SLC25A46, SLC25A5, SLC25A6, SLC27A1, SLC27A4, SLC2A1, SLC30A1, SLC30A7, SLC30A9, SLC33A1, SLC35B2, SLC35E1, SLC35G2, SLC38A10, SLC39A10, SLC39A6, SLC39A7, SLC3A2, SLC4A1AP, SLC4A2, SLC4A7, SLC67A1, SLC75A1, SLC7A5, SLFN5, SLMAP, SLTM, SLX4, SMAD3, SMAD4, SMARCA2, SMARCA4, SMARCA5, SMARCB1, SMARCC1, SMARCC2, SMARCD2, SMARCE1, SMC1A, SMC3, SMC4, SMC6, SMCHD1, SMG9, SMIM13, SMPD4, SMS, SMTN, SMU1, SMURF2, SNAP23, SNAP29, SND1, SNIP1, SNRNP200, SNRNP70, SNRPA, SNRPA1, SNRPD1, SNRPD2, SNRPD3, SNRPE, SNTB1, SNTB2, SNW1, SNX3, SNX6, SNX9, SOAT1, SOD1, SOD2, SON, SORT1, SOWAHC, SP100, SP140L, SPART, SPATS2L, SPCS1, SPCS2, SPCS3, SPECC1, SPIN1, SPRTN, SPRYD7, SPTAN1, SPTBN1, SPTLC1, SPTLC2, SQLE, SQSTM1, SREK1, SRP14, SRP54, SRP68, SRP72, SRPRA, SRPRB, SRRM1, SRRM2, SRRT, SRSF1, SRSF10, SRSF11, SRSF2, SRSF3, SRSF4, SRSF6, SRSF7, SRSF9, SSB, SSR3, SSR4, SSRP1, STAG2, STAM, STAM2, STAT1, STAT2, STAT3, STEAP3, STIM1, STIM2, STING1, STIP1, STK25, STOM, STRAP, STRIP1, STRIP2, STT3A, STT3B, STX10, STX12, STX18, STX1B, STX2, STX3, STX4, STX5, STX6, STX7, STX8, STXBP1, STXBP3, SUMO1, SUMO2, SUMO3, SUN1, SUN2, SUPT16H, SUPT5H, SUPT6H, SUPV3L1, SURF4, SUV39H1, SUZ12, SV2A, SYMPK, SYNCRIP, SYNGAP1, SYNPO, SYT1, SYT11, SYVN1, TACC1, TAF15, TAF2, TAF6L, TAGLN2, TALDO1, TANC1, TAOK1, TAOK3, TAP1, TAP2, TAPBP, TARS1, TASOR, TAX1BP1, TBC1D10A, TBC1D10B, TBC1D12, TBC1D13, TBC1D15, TBC1D17, TBC1D2, TBC1D20, TBC1D22B, TBC1D23, TBC1D2B, TBC1D4, TBC1D5, TBC1D9B, TBCA, TBCD, TBL2, TBL3, TCAF1, TCEA1, TCEAL4, TCEAL9, TCF25, TCF7L2, TCP1, TDP2, TEAD1, TECR, TEX10, TEX2, TEX264, TFIP11, TFRC, TGFB1I1, TGM2, TGM3, TGOLN2, THAP12, THEM6, THOC2, THRAP3, THY1, TIMELESS, TIMM21, TIPRL, TJP1, TJP2, TKT, TLN1, TLR8, TM9SF3, TM9SF4, TMCC3, TMCO1, TMED1, TMED10, TMED9, TMEM106B, TMEM109, TMEM123, TMEM131, TMEM165, TMEM201, TMEM205, TMEM209, TMEM214, TMEM237, TMEM245, TMEM256, TMEM259, TMEM33, TMEM35A, TMEM41B, TMEM43, TMEM59, TMEM65, TMEM9, TMEM9B, TMOD3, TMPO, TMTC3, TMUB1, TMUB2, TMX1, TMX2, TMX3, TMX4, TNFAIP1, TNFRSF10B, TNFRSF1A, TNIP1, TNK2, TNKS2, TNPO1, TNPO3, TNS2, TNS3, TOLLIP, TOM1, TOM1L1, TOM1L2, TOP1, TOP2A, TOP2B, TOPORS, TOR1AIP1, TOR4A, TP53BP1, TPBG, TPD52L2, TPI1, TPM1, TPM3, TPM4, TPR, TPT1, TRA2A, TRA2B, TRAF2, TRAF4, TRAF6, TRAFD1, TRAM1, TRAM2, TRAP1, TRAPPC5, TRIM25, TRIM27, TRIM28, TRIM32, TRIM38, TRIM4, TRIM44, TRIM5, TRIM56, TRIM59, TRIO, TRIP12, TRIP4, TRIQK, TRPC4AP, TSC1, TSC2, TSC22D1, TSG101, TSN, TSPYL1, TTC21B, TTI2, TTN, TTYH3, TUBA1A, TUBA1B, TUBB, TUBB3, TUBB4A, TUBB4B, TUBB6, TUBGCP2, TUBGCP5, TUFM, TWF1, TXN, TXNDC12, TXNDC15, TXNDC5, TXNIP, TXNL1, TXNRD1, U2AF2, U2SURP, UAP1, UBA1, UBA52, UBA6, UBAC1, UBAC2, UBAP1, UBAP2, UBAP2L, UBASH3B, UBE2A, UBE2B, UBE2C, UBE2D3, UBE2E1, UBE2G1, UBE2G2, UBE2J1, UBE2K, UBE2L3, UBE2O, UBE2R2, UBE2T, UBE2Z, UBE3A, UBE3C, UBE4A, UBE4B, UBFD1, UBL7, UBQLN1, UBQLN2, UBR2, UBR4, UBR5, UBTD1, UBXN1, UBXN4, UBXN7, UCHL1, UCHL3, UCHL5, UCK2, UFD1, UGCG, UGDH, UGGT1, UHRF1, UHRF2, UIMC1, UNC50, UPF1, UQCC1, URB2, USE1, USO1, USP1, USP11, USP13, USP14, USP16, USP19, USP22, USP24, USP25, USP28, USP30, USP33, USP34, USP39, USP42, USP48, USP5, USP6NL, USP7, USP9X, UTP18, UTP20, UTP4, UTP6, UTRN, UVRAG, UVSSA, VAC14, VAMP2, VAMP3, VAMP5, VAMP7, VANGL1, VAPA, VAPB, VARS1, VASN, VAT1, VCL, VCP, VDAC1, VDAC2, VDAC3, VEZT, VGLL3, VIM, VIRMA, VMA12, VMP1, VPS26A, VPS35, VPS35L, VPS50, VPS52, VRK2, VTI1A, VTI1B, WAC, WARS1, WASF2, WASHC4, WASHC5, WBP2, WDFY1, WDR1, WDR18, WDR3, WDR33, WDR36, WDR43, WDR48, WDR6, WDR75, WDR83OS, WFS1, WIZ, WRNIP1, WWP2, XAB2, XPC, XPNPEP1, XPO1, XPO5, XPO7, XPOT, XRCC5, XRCC6, XRN2, YARS1, YARS2, YBX1, YBX3, YES1, YIF1A, YIF1B, YIPF5, YKT6, YLPM1, YME1L1, YTHDC1, YWHAB, YWHAE, YWHAG, YWHAH, YWHAQ, YWHAZ, YY1, YY2, ZBTB1, ZBTB38, ZC3H11A, ZC3H13, ZC3H14, ZC3H18, ZC3H4, ZC3HAV1, ZCCHC10, ZEB1, ZFPL1, ZFYVE16, ZFYVE27, ZIC2, ZMIZ1, ZMPSTE24, ZMYM1, ZMYM3, ZMYND11, ZMYND8, ZNF106, ZNF143, ZNF281, ZNF451, ZNF598, ZNF609, ZNF638, ZNF655, ZNF780B, ZNF800, ZNF845, ZW10, ZWINT
